Gene lists read by software from the paper's tables and supplementary files (Rummagene). Names were converted to human gene symbols, whatever the organism studied; row order is not kept.

Genes (379): CMPK2, ENHO, NEURL3, CAV1, DUX4, ISG15, NALF2, CSAG3, ZNF618, SHROOM1, IFI16, ZNFX1, JCAD, ISG20, ST8SIA3, SORCS2, SP140, TMPRSS3, HAS1, PLA1A, HESX1, CBX7, TXN, TSPAN8, XRN1, GATA4, BLZF1, FAS, LDLR, EPHA2, LGALS3BP, PIWIL1, KIF26A, APOL2, FNDC11, CYREN, MX1, EPSTI1, HERC6, IFITM2, CFB, LAG3, PERP, AMOTL2, TRIM25, SIGLEC1, DTX3L, APOL1, UNC93B1, SLC8A3, SP110, NAMPT, TUBB3, ATF5, KIAA1217, STOM, TRIM5, CDK18, MYD88, EXOC3L1, HERC5, CFAP91, SRGN, PI15, DHX58, COL4A2, TAP1, CCDC181, PI4K2B, TRIM6, GPR180, MSMO1, FRMPD2, SSB, SPSB1, SMTNL1, NLRC5, ZNF107, ENPP4, TMEM268, CCL2, ADAR, PSME2, CIMAP1B, PRXL2A, NTRK3, TRIM21, HAPLN3, MYH7, TRIM34, FDPS, IFI35, NKX6-1, DDX60L, MRPL40, CYP51A1, PPM1K, IGFBP4, EEF1A2, IL13, C1QTNF1, MOV10, PML, ANXA8L1, TUBAL3, SVEP1, SLC24A4, MGAT3, FBXL7, PPA1, SLC27A6, OR52K2, STAT2, DGKI, HOXB9, DAB1, APOBEC3A, SAMD9, MASTL, TENT5A, PDX1, ADM, CRLF2, AANAT, ENTREP1, LAP3, CSRNP1, XAF1, ANXA10, IFI44L, TOGARAM2, MNDA, RHEBL1, DUSP15, EIF2AK2, TMEM97, NAPA, SLC6A12, DRAP1, NT5C3A, JUP, APOBEC3G, SERPING1, NR4A3, ESAM, NMI, AGRN, SQLE, BCL2L14, TCF15, GRIK4, TUSC3, GBP4, GBP1, CNN3, GCH1, TNFSF10, TSPAN9, KCTD14, HOXB7, BST2, FADS1, FXYD2, POPDC3, SPHK1, MUSTN1, IFI27, SRGAP2C, IFITM3, EBI3, PARP14, WARS1, ANKRD65, IFIT1B, TNFSF13B, CFAP46, CHRNG, PTPRK, PNPT1, STARD4, MEFV, IFIT5, FADS2, DSG2, USP18, PHF11, TRIM31, TBX20, IDI1, SPATS2L, LGALS9, IFI6, SPTLC2, ATP10A, PLEKHN1, PAX2, DYNLT1, DNAAF8, CD70, AXL, NREP, HES4, TBX18, CKAP4, SLC38A5, TLR3, RNF213, TMEM140, COL4A1, TRIM22, EPHB2, RABAC1, OTOF, TLR5, RASSF10, IL23A, IFIH1, BPIFB4, TOX3, FRMD3, KRT7, PGAM1, DDX60, TAP2, PLSCR1, SAMD9L, TNFRSF9, IFIT1, SECTM1, TMCC3, HIRA, IL27, ERG28, PNPLA3, LRRC26, GPD2, IRF9, C6orf58, DPYS, TENM3, MRPL17, SFRP1, COL6A1, PLA2G2F, TOR1B, IFIT2, CHRNA5, FXYD6, HBE1, HELZ2, PARP10, LY6E, TYMP, ADCY10, CMTR1, PARP12, APOBEC3H, ATP8A2, CASP10, CD80, ABCA12, ETV7, TTC39A, RTL9, GUCY1A2, CAPG, KLRG1, CHMP5, MARK1, NTNG2, NAGK, PLSCR2, STRA6, BCL2A1, GRIN2A, ELOVL3, CCL19, GMPR, FGF1, LDLRAD1, SCO2, MNX1, ENTHD1, IL15RA, DHCR7, FDFT1, TNFSF4, NBL1, H2AC18, MICB, SLC31A2, ACAT2, MVD, RHBDF2, RSAD2, BRIP1, MAP1B, MYOF, NEXN, ATF3, PARP9, ANO5, SHFL, MDK, ACKR3, APOL6, KCNQ2, INSIG1, IFITM1, PSMB9, TRANK1, TUFT1, MSX1, MSRB3, SCD, IFIT3, TMEM255A, ACSL1, SRGAP2B, IFI44, OR52B6, EPHA7, CXCL10, DAB2IP, CBR1, STAT1, STK32A, RTP4, SLCO1B3, SNAP25, UBE2L6, AIM2, HSH2D, SH3RF2, ZNF541, APOBEC3F, STIMATE, OASL, NCAPH2, HMGCS1, ERVV-1, CACNA2D1, PRRX1, PDGFRL, CNP, SLC25A28, PGAP1, TDRD7, EPB41L5, TRAFD1, PATL1, TMEM139, PALM2AKAP2, PPP2R2C, RIGI, CLDN18, STC2, CCL8, SP100, TENM2, RABGAP1L, CSAG2, SHISA5, CYP2E1, MT2A, CXCL11, IL2RA, OAS2, KCNN1, ACVRL1, OAS3, MX2, MYEOV, IRF7, BATF2, OAS1, POU3F1, CETP, IL17RD
Column: ppat.1012555.s011.xlsx-DEG_MDDC_C91-PL_vs_MDDC_Jurkat-DEG_MDDC_C91-PL_vs_MDDC_Jurkat; ppat.1012555.s011.xlsx-Comparison_with_other_datasets-Comparison_of_our_DEG_MDDC_C91-PL_vs_MDDC_Jurkat_with_other_HTLV-1_publicly_available_datasets

Genes (2044): PSMB9, H2AC18, PIM2, USP27X, MSC, IQCB1, SACK1G, ZHX2, CACNA1A, TMEM139, RASGEF1A, PPP2R2A, BASP1, ODF2L, IL33, LMNB2, POTEI, SHD, LRRC49, NTRK2, IFIT1, TM7SF2, ABI3BP, PI4K2A, TNFAIP3, MBL2, RIPOR3, HGF, MLLT11, LY6E, ANKRD45, CSAG2, RNF217, BTN3A3, DCP1A, NEB, CHRNA1, CNP, XPNPEP1, PI4K2B, NUAK2, TNFAIP8, THBS3, PARD3B, TMEM171, ACTRT3, PLA2G4C, CCDC134, HMGCR, CD200, DDO, LACTB, ALOX15B, LVRN, RAB33B, OXCT1, H2BC11, DDX43, ATP1B3, EPDR1, FDPS, ISG15, PECR, CTTN, BGLAP, ODR4, UBE2Z, STX17, CDC20B, GNG5, MAP3K13, PRRT2, PNPLA3, NLRC5, SMCHD1, MRPL40, PRDM8, TRNT1, KIF21A, RNF138, PCSK1, CNN3, OR1A1, KDM1B, HES4, NMRK1, ACHE, KCNQ3, AGPAT4, MYH3, BMP10, UNC93B1, YAP1, FXYD6, ELOVL7, IL2RA, ZZZ3, CYRIA, TSSK3, RIF1, HAVCR1, CISD2, TGS1, CBY2, NT5C3A, AXL, USP53, EXOSC9, GNRH2, FADS6, ACTA2, HSH2D, USP25, EDN1, KDM4D, MT1E, IFI44L, GPR157, SEMA7A, F11R, GARIN1A, PLXNC1, NBL1, FNDC11, CLCN6, SEC24A, STOM, SLC30A7, ZFPM2, LRRC61, NACAD, IER5, EFR3A, PSMA2, HMGN3, RPS27L, CHRNA6, ABCG1, CNTNAP2, HES7, DRAM1, RAB30, TTLL7, KLF5, RIGI, P2RX7, TAP1, C3orf52, GRID2IP, CCDC71L, PDE7A, UBXN2A, FAM174B, MTUS1, BCL2L14, SULF1, GALR1, PNPLA5, GRB10, GARIN4, KIF2A, NIPAL4, HIVEP2, SCYL3, SH3KBP1, PLEKHN1, SHISAL1, HYLS1, RAD21, RRN3, NGFR, TMEM225B, SPRN, ZNF608, GMPR, TUBA1C, RAC1, IL1RN, CRABP1, STOML1, ANKRD24, ZNF280B, ARID5A, PM20D1, RDH11, PXT1, LMOD3, TRMT10A, GPR171, TPH1, AIFM2, TXNL4B, IGFBP6, EDARADD, C5orf15, PARD3, ARL6IP6, COX4I2, IFI35, PDE1C, SLC2A6, RERG, DOT1L, ASB4, POMGNT1, KARS1, EID3, USP44, SLCO5A1, TM4SF1, FBXL4, BEST3, SMIM18, PTPRG, SLC41A1, STRIP2, MSX1, ARHGAP5, SLC30A4-AS1, CLEC3A, CYP51A1, OASL, IL15, MST1R, MCOLN2, DNAJC6, ERG28, SCN11A, HLA-F, ENTHD1, ST3GAL5, ITPR3, EPB41L4A, ASAH2, DNAJB4, KLHDC7B, MYH7, RYBP, CYP2E1, MTUS2, COA1, ACVR1C, PRXL2A, MXRA5, ISOC1, GFI1, NPIPB3, GTF2E2, RHOH, SIMC1, IL12RB2, FCGR1A, TRIP10, TNFSF10, NRG2, C17orf67, TFF2, PTGES, MBOAT1, WFDC5, GEN1, CHST7, LGI1, MT1A, AGRN, ADCY8, PARP12, ZNF660, AIPL1, SAMD9L, HERC6, DHCR7, SCG3, NEURL3, SDSL, FCRL5, DNAH12, DLGAP2, AZIN2, EOLA2, FDFT1, DUSP15, ZDHHC2, ART3, TAL2, UBE2F, STK26, MVK, LAMB3, RAB8B, MYO1G, MEFV, B3GALNT1, GCH1, EFCAB12, GNE, TPPP, UCN3, MELK, NIBAN1, SLC6A12, RXFP1, ROBO1, CADM1, NIT2, NDE1, TOGARAM1, SOCS2, NFIX, CLU, CHI3L2, MTG1, TMEM185A, RNF32, ZDHHC19, MRPL49, ILDR1, TMEM169, DIO2, AK8, POU3F3, KDM2B, C1S, ADAR, PHF24, PROSER2, SSBP2, SEPTIN4, MYH11, TWIST1, GNG11, GRSF1, TUBA1A, RETREG1, IL18, TP53BP2, KIAA0040, MACF1, SGF29, CDC14B, GJB3, RNF182, LSS, SIAH2, STK33, TRIM46, ZNF804A, SAP18, CD83, KYNU, ACVRL1, CYP2J2, IL32, KLF6, CABYR, BAZ2A, LRRTM2, POMP, SRGAP2B, B3GNT2, SMAD4, SYNPO, CCDC24, EXOC3L4, SAMD8, NFKBIZ, STK4, UBE2L6, SRGN, RNF180, ATP8B2, EML6, IGSF3, IMPA1, RBBP9, TMEM263, SERPINB7, ITIH3, STMND1, CEACAM1, IRX3, IFNLR1, TSLP, SLC27A2, SCD, ELL2, RDX, SLC37A1, PLA2R1, LIFR, GADD45A, OR52P1, IFIH1, NUP153, DEPP1, MT1G, LRRN2, GPR180, ABI1, LYN, DCAKD, CCL2, DRGX, NSUN7, RNF17, TXNDC8, MAST4, SLC26A9, BZW1, NFAT5, CXCR5, WDR45, TMEM54, RGS1, PTHLH, TMC7, SLC6A13, RBMXL1, ADCY2, CCL17, CDKN2A, OR52N4, ATF5, EBP, OXTR, TAF1A, PTGER4, ACAN, GJB2, TIMD4, FCHSD2, DAPP1, C1R, TNFSF9, L3MBTL4, RNF114, ELMOD1, RAET1L, FUT4, SP140L, HDX, BAZ1A, RFX3, TIA1, IL23R, TMEM212, LRG1, DYNLT1, CNTLN, AJAP1, CDKN2B, IKBKE, SCN3B, SHFL, PKN3, NKD1, GUCY1B1, TNFAIP2, RPS6KC1, STK3, ID2, GJA9, MAS1, LDAF1, FAM135A, CKAP4, NEU3, PLEKHG4B, MYH15, ATP5MGL, NIM1K, NFKB1, CCL22, SCN1B, PHLPP2, RHCE, XKR9, EPSTI1, RUMY2, RCN1, MAPK11, C1orf56, SLC25A47, SLC1A3, MMP7, ARL4A, H2AC19, PCNX1, CDYL2, TNFSF4, GRINA, AIM2, DLL4, SEMG2, CD160, UPB1, CCDC120, LDLR, AVIL, MACIR, KIF15, REM1, STAT2, TLCD5, HLA-DOB, TLR9, PTPRK, RAB2B, SAMD9, B4GALT5, MAPK8, HMCN1, MICA, FRS2, APOBEC3A, IL7, C2orf66, CPNE8, ZDHHC13, MARCKSL1, CKB, SPAG1, PLA2G4F, UXS1, GPBP1, SMIM3, MGAT3, CDKN1A, WHAMM, CLEC2D, C4A, HARS1, GRIK4, IRF1, YWHAQ, GJB5, YES1, ZC3H12A, CBX4, MYD88, PPM1K, CITED4, CPN2, AMER1, IL6, AANAT, BDP1, TICAM2, SYNGAP1, ATP2A1, VILL, BCL2L13, PLSCR4, MYO18B, TMEM170A, FRMD3, STK17A, EHF, GPR156, TMEM50A, NR4A3, LAMC2, MNDA, SKIL, BATF, SLC44A2, RAB9A, TXN, NKX3-1, GRIN1, TPD52L1, MTMR4, MED10, L1CAM, TNPO2, TRAF5, OAF, IGF1R, SOCS3, ANKRD30B, ARFRP1, SYCP1, SFRP1, LDLRAD3, TRAF2, C12orf75, TMEM63B, ARHGEF2, ACSS2, NCK2, CSTA, ACSL1, CHAF1B, SOD2, LGALS3BP, DHX58, NUB1, ACOT4, UGCG, HTRA4, DENND1B, TOMM34, RAG1, GRM7, DUSP4, RAB9B, SPATA1, TBX15, MAP3K7CL, TTF2, STAP2, DCHS2, LRRIQ4, PDE6H, MAP4, PM20D2, CCDC28B, GPR52, CAPG, CLSPN, CD80, TRIM21, PHLDB1, INAFM1, GOLGA6A, INHBA, TMEM187, RHEBL1, WDFY1, FFAR2, CD86, DRC9, HELZ2, TAP2, GADD45B, GRAMD1B, DNAJA1, CFAP91, LIPM, KSR1, ARID3B, SPTLC2, FASN, PPM1B, DPH3, CAPN12, RNF19A, APOBEC3G, BRIP1, CLCF1, RAB23, TBC1D4, SACK1D, FXR1, PPP3CC, PAQR6, BTG3, TOP6BL, NCKAP1, PLAGL1, TNFRSF9, SLC17A6, KYAT3, SLC15A2, TYW5, HEPHL1, SLC37A3, BRPF3, B4GALNT1, CLDN14, DPYS, UBQLN2, DSCAML1, MFHAS1, CNKSR3, NOS1AP, LY75-CD302, PALM, CTAGE6, SIGLEC1, NOCT, SEMA4C, SMURF1, ZBP1, SLC71A1, DMRT1, SMARCA5, KDM6A, TANK, SFTPB, GBP7, ACSL4, SSUH2, C18orf54, CDC50B, SVEP1, NOXO1, ECE1, MOV10, GPM6B, UBA6, LPIN3, B4GALT6, TWSG1, IL7R, POGLUT1, MOB1B, DMXL1, FEM1C, CEACAM19, PCDHA10, SYNGR3, EOLA1, TTBK1, NRG4, CATSPERT, USP11, ZNF618, POPDC2, EED, ZNFX1, CSTF3, SARM1, PMAIP1, SLC4A10, FKRP, ARHGEF3, MAP3K19, GYPC, UBE2QL1, CHAC2, PDCD1, POLN, VSTM4, STING1, NFE2L1, GBP4, SPRED2, OAS3, PKP1, IL12A, AMOTL2, HOXA10, MGLL, ADAMDEC1, ZNF600, FBXO39, APOBEC4, RAVER2, TNC, PITPNB, BSPRY, KIR2DL4, XAF1, GPD2, TREH, MATN3, SH2D5, PRRX1, TRAFD1, GCSAM, ACOD1, GBGT1, CIMAP1B, OCLN, CDK2, ZBTB10, TRAF6, SPSB1, RASSF4, ZFYVE26, LAMP3, DNAAF1, TPST1, CDC42EP1, CSAG3, GJA4, RIPK2, PLCL1, SLC5A6, BCL2, MSMO1, HELB, KCNS1, ALPK1, CAMK1G, TG, AUTS2, ISLR, HLA-B, CHSY3, CYREN, CXCL11, NAALADL1, GPA33, CFAP70, IL1A, SRL, SELENOO, NANOS1, PRLR, MYCBPAP, CHIC1, UBA7, TNFRSF4, CASZ1, UPK2, RBM43, APOBEC3H, DNAJC18, TCN2, SKA1, GOLPH3, GUCY1A1, WASL, POU3F1, SLC7A1, NFKB2, TENT4A, IRF8, ZBTB17, PARP9, GTPBP2, C11orf96, KLK2, PXDC1, BCL2A1, SYCP2, PALM2AKAP2, CLDN11, RASL10B, OR2I1, HSPA1B, SIX4, FERMT2, TRIM6, C1QTNF7, MUC1, ZNF22, LAMA3, AK5, FNBP4, GRIN2B, PDC, MN1, SLC2A12, DMAC2L, PIK3R5, ISCA1, CSF1, IFITM1, TFG, SLC16A12, C3orf18, NAP1L4, ANKRD33B, SYNPO2, UNC13A, GCNT2, NADK, SPRY4, GGH, CASP7, RUNX2, FBXO6, EZH2, TRADD, ENPP6, FAM222B, C3orf38, LUM, PDE4B, IZUMO4, GORAB, SERF1B, SLC52A1, TRIM25, CHST9, JAK3, USP50, PRAF2, PIM1, BIRC2, CDK18, UBR4, C6orf132, IFI27, PAX5, EPB41, NOTO, RMDN3, MLLT3, PTPN3, SLC25A21, G6PC1, ASB2, TRAPPC3L, APOC4, SYN3, WDR86, B4GALT4, PINLYP, PPTC7, WTAP, MBD2, JAK1, LMNB1, SLC16A9, MRPL32, DMD, FZD4, UNC5C, CHMP5, DLEU7, RAPGEF2, MAP7D2, DIXDC1, KPNA7, DSP, CPA5, CFLAR, TNIP2, ADRA1B, FSTL1, LHFPL2, SPDL1, ARID5B, AHCYL2, PLA1A, ARHGEF11, PRKD1, PRPH2, CBLN3, XRN1, ZDHHC18, FOXO1, MATN1, CPT1B, PLEKHS1, RGN, LRP12, SLC8A3, EXPH5, PGAP1, SAT1, COL5A3, CHODL, PDCD1LG2, ANXA10, TMEM120A, PROB1, SNORC, MT1H, MACC1, SUMO4, OR56B1, RANGAP1, METTL1, YPEL5, CLIC5, IDI1, CHRNB1, VPS13A, ARL5B, ZMAT4, ATP6V0A2, CPEB2, SPPL2A, IL17REL, ANKRD22, SLC31A2, RAD51AP1, GMDS, GSDMD, TNFSF13B, TSPAN9, NAV1, CBR1, TAS2R41, IRF6, GPRIN1, FAM186B, GPC5, TJP1, PSME2, OGA, CHMP4C, NABP1, MYEOV, IFT38, ACKR3, GLIS1, LAG3, CARD10, CD48, SPTBN5, C1orf167, TNNT2, IGF2BP3, ABTB2, GALNT3, TAB2, EAF2, LRRC1, HMMR, MEIOSIN, TAS2R60, TYMP, IL27, RMI2, CMPK2, ADIRF, TUFT1, SUPT3H, RDH12, PLVAP, HNF1B, CD274, PLAAT2, TRIP13, KIAA1614, FSCN1, TMEM35B, SERPINE3, KCNS3, RNF19B, FBXO7, MYEF2, AFDN, MUSTN1, SLC9C1, OAS1, ANXA8L1, CHST6, EPB41L5, EDEM1, KCNMB1, LYRM1, NEXN, MAP3K14, REL, IFIT3, SNX22, TNFRSF18, TNFAIP1, SOCS1, NAPA, SYCP2L, SULT1C2, MAK, SLFN12, PAPLN, PDGFRL, ANKRD53, OR10AC1, CCN2, PNRC1, KIAA0319, PARP10, ZNF311, NUP62, KCNMB3, SC5D, TMEM72, VPS8, PDZK1, TRIM31, HLA-A, SRGAP2, RHCG, MEAK7, HERC5, MLIP, BTN2A1, RGS13, H2BC5, DSG2, VTN, IFIT2, PEX26, CLDN19, RAB12, SEMA3C, ETV7, SCML2, TMEM140, FOXP1, GCNT4, RABAC1, CLSTN3, LGI4, MT1F, PNPLA1, ZSWIM5, UGT1A7, ACKR4, ZDHHC23, CSRP2, OTX1, BTN3A1, FLOT1, OR52A1, CREG1, CCDC50, TBC1D13, ANK2, C4orf46, VWA1, ZFTA, PELI1, SLC8A2, TFPI, SAMD5, CCL20, KIF3A, JADE2, SPATA24, SUCO, ABCD2, HSD11B1, TMEM123, TXK, DND1, NEFH, RWDD3, PLAAT4, CASP3, IL17RD, NOSTRIN, CCRL2, EPHA7, TOR1B, SHISA3, RALB, SLC35G1, EXTL2, PHKA1, CLEC4E, PRAME, SUZ12, MIA, ADAMTS16, PSMB10, SSTR3, GBP5, ASAH2B, ST3GAL1, SP100, SDCBP2, RORB, KPNA5, PIGB, CCL7, CDKN1C, CYP7B1, POPDC1, NR4A1, TRIM17, USP18, ENOX1, CGAS, DIPK1A, NUPR1, SCART1, CCDC181, ADORA2A, MTHFS, LRRC2, GNA14, TRMT11, PZP, TSC22D2, ZBTB43, BRDT, RUNX3, COL9A2, MDK, PTPN14, APOBEC3D, SBNO2, DNAI3, SAG, RBPJL, ACOT9, C4B, BOLL, CMTR1, ENTPD7, VWA7, PTPRF, IFITM3, DEFB1, WDR49, ZNRF1, FNDC3B, NEK8, PDS5B, TRPC4AP, GCGR, C1orf21, SP140, NUP210L, ITIH4, TUBB2B, PCDHB15, JUN, IL4I1, AGFG2, MYO1A, TXNDC16, ITGA10, CYTIP, MREG, CLXN, OAS2, ABCC8, HRK, CLEC6A, SEZ6, ATXN7L1, AIDA, IFNE, H1-0, TMEM176A, RPAP3, APOL3, RGS16, FADS2, SLAMF7, CYB5A, DGKE, SNX10, HABP4, HCN3, CEP135, NTN1, AKR1C8, C5orf52, CX3CL1, EEF1AKMT3, CAPN6, PERM1, RAPGEF3, CCL3L1, SCHIP1, RSAD2, FBXO5, NXN, ADAM11, LIMCH1, NECTIN2, RHBDL2, STAT3, SSPN, TMTC1, BAG2, MT1M, CHD6, BAALC, PABIR3, CREBRF, PVR, NLGN4Y, RNF43, CA12, TRAF1, ALAS2, AEN, CDT1, HMGCS1, PCNX4, UBD, HPCA, ZFHX2, LAMP5, BBX, NCOA3, BTG1, BCL2L2-PABPN1, SLC22A23, SPATS2L, AK4, STARD5, NSG2, TRPA1, KLHL42, CIB2, KANSL3, GUCY2F, CASP10, GBP3, ARPP19, CCL4, PGLYRP4, PSME1, FAS, TNIP3, ARAP2, GTPBP1, IL12B, AQP9, H2BC21, MTMR1, CD46, TTLL8, FNBP1, RNF2, IRF4, MVD, SAV1, GRAMD1A, TMEM106C, ZNF267, SLC6A9, GBP2, TFRC, TAF7L, CYS1, NTNG2, SNX7, CHRM5, OFD1, SLC29A2, WDR55, BAG1, ZFP41, PRKAR2B, MAPK13, AKAP7, BET1, ICAM1, BLOC1S3, DENND5A, TOMM5, PCDHB14, TDRD7, SCUBE1, NPIPB5, C21orf91, KCNJ9, CGNL1, HAS2, ANXA3, KCNE5, MATN4, SAMSN1, PCNX2, CCM2, PTK2B, ZEB1, PLTP, METTL4, FRMPD3, BMP2, CR1L, TANC1, BCAS1, POLI, SNX11, ADGRE1, TRANK1, SPSB4, KCNS2, PDE4DIP, PRPF3, STAT1, PEX14, LGSN, ITGB8, RIMS2, TLR7, KLHL28, MYADM, VWA3B, GABPB1, PLSCR1, YPEL1, LILRB4, BRCA2, LY75, CETP, MFN1, SLC1A4, LSMEM1, STAT5B, N4BP2L1, HTR4, ERMN, IL31RA, SRSF12, CILP2, CACNB1, DDR1, TRIM29, ORMDL3, TGIF2, TMEM62, IFI44, VANGL1, ADCY10, FSD1L, FXYD2, VAMP5, TNFRSF19, MRPL46, NCAPH2, CCDC73, TEC, ACTG2, TMEM200B, IL20RB, GART, AKAP6, TTYH2, BIRC3, FAT3, NSD3, RIC3, RNF213, SQLE, IER2, USP35, DUSP8, DDX60, STAP1, SLC25A28, DSC3, IFI6, FAM194C, NETO2, RRAGC, GALNT7, RAB10, CRX, APOL2, NBN, PIGG, RPS6KA5, PPA1, IRF7, EPN3, BHLHE22, RGS11, TCF19, TMEM41A, SPATA31F1, SERPINB1, LPAR3, ZCCHC18, VAT1L, ADAMTS4, GPR132, APOBEC3F, KCNE4, AVEN, TGM1, ALAS1, ATOH8, SERPINB10, RHOF, CCSER2, GREM2, TNF, REC8, ATF3, TNS4, PNPT1, NUDCD1, IL4R, CENPS, GLI3, RHOV, TMEM135, IGFL2, CEP83, PDGFRA, PSMA4, CENPI, IDO1, STAG3, C8orf88, SIX1, APOO, SBK1, PTPN1, RFLNA, TMCC2, EHHADH, MCC, MASTL, OR11G2, FBXL2, GATA6, BICDL1, TMPRSS13, TNFSF8, PANX1, TAGLN2, PGAM1, SMAD6, RBM19, ACSM1, RHBDF2, GPIHBP1, CMYA5, PNLIPRP1, CDKL1, CTRL, CSRNP2, CD6, TMCC3, CXCL13, L2HGDH, SCIN, CEP15, DDX60L, ARMCX1, TGM2, GBP6, EIF2AK2, HYAL4, SOX5, TTC39A, UGT3A2, CACNA1B, CCR7, FAM47E-STBD1, NAMPT, SHH, LRRC32, MANEA, SRGAP3, HSD17B7, DNAH8, GJA1, TIAM2, ENDOD1, SIDT1, SEMA4F, RELA, RGS20, FAM78B, FYB2, PRRG2, ZBTB32, SLC4A9, CELF2, CACNA2D1, COBL, RFTN1, STPG1, CCM2L, CSRNP1, CHST12, C1GALT1, WDR31, ZNF107, HECW1, KIFAP3, RAP2C, TRIM56, TBX4, IGFBP4, MBOAT2, FKBP10, IFIT5, SCUBE2, TBPL1, TMEM268, SPEF2, PIWIL4, TMEM176B, IGSF8, SLC26A5, RIMKLB, ITIH5, FOXN2, SMTNL1, SUB1, RUMY4, SERPING1, ZFHX4, ATF4, ZNF662, RIMS4, ZC3H7B, FLT3, GPR141, CCL15, KLK4, INSIG1, ARHGAP22, TP53BP1, LAP3, LGALS9, OXNAD1, SLCO4C1, TMPRSS3, ADAM28, CD58, FAIM, PPP1R16B, B3GALT2, XKR8, FRMD7, ARL17B, SRGAP2C, GAREM1, CAVIN1, STARD4, FAM177A1, CD40, ST3GAL6, DAZAP1, HLA-C, CDKN2D, CACNG8, SYTL3, NECTIN3, DOP1A, PML, LMBR1L, STX11, ENTPD2, PAM, CEACAM16, IFIT1B, MTTP, CIMAP2, NAT8, TNK2, APOL6, THAP3, ENPP2, DTX3L, CDK17, DENND4A, SOX30, MMP19, PXYLP1, TNFAIP6, PLEKHA2, CHN1, IFITM2, ADGRF4, CRISPLD2, RUFY3, SLC9B2, KCTD14, KCNE1, TRIM33, PRR5, TLCD3A, CSMD2, C19orf12, DDR2, FCRL4, SLK, MARCKS, ERBB3, GTSF1, H2BC18, BATF2, EMILIN3, SNAP25, SPHK1, SGPP2, HLA-G, TRIM22, APOL1, STC2, SLC35B4, SPON2, HUNK, GEMIN8, SEMA3A, BLZF1, PARP15, STAT5A, NES, CCDC83, FAM187A, CCL19, STIMATE, PLAT, PHF11, MCOLN3, SIGLEC11, LAD1, ANKIB1, SLC41A2, ANKLE2, MSRB1, KALRN, MT2A, PRRG4, HILPDA, RDH14, INPP5J, CCR4, TSFM, CYP27B1, BBS7, SCN2B, TIMMDC1, UBE2S, CSF2RA, ATP8A1, BCL2L1, EBI3, ZNF462, SECTM1, COL1A1, WARS1, OR11A1, GUCY1A2, BATF3, AS3MT, PTGIR, CFAP46, ACAT2, AGK, RIPK1, CD70, ACLY, PRKCE, GRIP2, SLFN5, RET, KCNN1, GPR31, ZNF496, SPINDOC, FOXL2, CHST4, MICALL1, PLEK2, RBP5, ARL8B, PGGHG, TUSC3, ACP3, TUBB2A, GSDME, IRAK2, NFKBID, TMEM97, NAA25, PRR5L, H2BC26, C1QTNF9, NET1, ULBP2, MAOA, IRF2, ACOX3, ETV3, CYTH1, G0S2, DNAI2, GABBR1, IQCF3, OTOF, NFKBIA, RNF150, DCK, CTNNA1, OPTN, DOK5, NRP2, SMIM10L2B, IDO2, PTPRU, ERICH1, ANO9, LYST, CXCL10, MARCHF9, SEC14L4, C9orf152, RAB27A, LTA, GABRA3, ANXA6, HS3ST3B1, CCNA1, MACROH2A2, PSD3, RABGAP1L, KIAA1217, RBCK1, PAMR1, CD38, DBF4B, OSBPL9, HEATR9, BMAL2, FNBP1L, GLYATL1, ADM, PFKFB3, PLD5, CGN, NINJ1, GOLGA8H, TMEM217, FAP, CHRNA5, OOEP, CD2AP, CERS4, OR7A17, ITGA3, TNIP1, TAC3, RBM11, TUBA8, IFT56, MICB, ATP2B4, MLLT6, RGS6, DRC12, SMAP2, IL10RA, FTH1, ATP11C, B2M, SERF1A, ETV3L, ANO5, SMG1, SCO2, ANTXR2, LDLRAD1, RAD54B, VAV2, NOTCH4, TBC1D22B, ATXN7, LZTS3, APOC1, CD47, CFAP221, ESRRG, AMOT, IGFBP3, ENTPD5, RRAD, FOXC1, MELTF, OR52K2, LRIG3, EGFL6, CXCL5, RTP4, CLINT1, ANKRD13A, OR2C3, S1PR3, ANXA8, PTP4A3, SP110, PLS3, TRPM3, SERPINB13, IFFO2, COXFA4L3, MSN, NID1, CENPS-CORT, HPD, FLVCR1, ZNF620, NMI, DUSP5, SLC38A5, JADE3, MX2, GRAMD1C, CFAP45, KCNK5, LIPG, RAB29, FAM107A, INSL4, ATP10A, PUS10, ACTR3C, CPA4, TICAM1, SNN, KPNB1, ERVW-1, BCL9L, KRT7, ZFR2, SMCO2, KIF3C, STX1B, CELA3B, PLEKHG1, ARMCX2, TRAF3IP2, VRK2, SCARB2, CFB, AGR2, SLC25A12, SINHCAF, FST, CNOT10, IL15RA, ADTRP, TMPO, CCL8, IGSF23, RASGRP1, PCDH17, MX1, ACVR1B, AZI2, ADAM8, SLIT2, SCLT1, PPP1R15B, DMRTA2, CTNNB1, TIPARP, H2BC17, CCL5, MYO10, SH2D3A, NOC3L, GALNT8, EFNB2, NRSN2, PHLDA2, BST2, ZDHHC11, RNF115, NFATC2IP, CCDC9, INSL3, HIVEP1, ABHD17C, IL23A, SFRP4, AKT3, HDHD3, ANKRD46, PLEKHH2, SGSM1, OR10J1, GSDMB, P2RX4, CNDP1, PERP, EBF4, TMEM87B, NREP, PTBP3, ST8SIA4, SLC12A1, HIRA, MDGA1, PLSCR2, ADAM19, MAP3K1, BLVRA, ISG20, RAD9A, LCN15, FOXO3, CHRFAM7A, GRIP1, CRLF2, SLC12A3, PARP14, THAP2, H2AC25, TCF7L2, APOBEC3B, PCNX3, HESX1, RBPMS, ADGRG4, LXN, SWT1, RAB3IP, IRF9, GBP1, HLA-E, ENPP4, TLK2, PALMD, CCDC68, TNNI1, TSPAN13, ELMO2, STBD1, RELB, SSTR2, FRA10AC1, LPIN2, CCDC157, KAZN, MARVELD2, TMEM131L, LGALS9B, TGIF1, CADPS, EPHB2, ZBTB38, CA13, AMBRA1, BLTP3A, SULT1C3, HAPLN3, HMSD, LHX9, PRR33, CXCL9, BRMS1L, C1QTNF1, NEBL, TUBAL3, YEATS2, PCDHGB7, CUL1, PDZD2, ITGA1, EYA1, LRP2, CARD16, RCSD1, INSM1, SERPINA1, SERPINB9, IL40, DNAH2, DNAJB6, USP28, TNFSF15
Column: ppat.1012555.s011.xlsx-DEG_MDDC_Jurkat_LPS_vs_MDDC_JK-Unnamed_5; ppat.1012555.s014.xlsx-DEG_DC_Jurkat_LPS_vs_DC_JK-Unnamed_5

Genes (297): AXL, CSRNP1, CXCL10, UBE2L6, GBP1, BLZF1, PNPLA3, IFIT1, ADM, TRIM31, SIGLEC1, CIMAP1B, TXN, PALM2AKAP2, PML, DUSP15, SCD, LAP3, STC2, STOM, HELZ2, SP140, LGALS9, OASL, TOR1B, CYP51A1, XAF1, SLC25A28, SLC24A4, PARP10, BCL2L14, STIMATE, CMPK2, ZNF107, GBP4, FDFT1, TMCC3, IFIH1, SPSB1, ESAM, SVEP1, IL2RA, ATF5, IFIT1B, TNFSF10, RHBDF2, OTOF, TSPAN9, INSIG1, MSX1, RNF213, HESX1, CD80, FNDC11, SFRP1, MEFV, SLC31A2, IRF9, NMI, DYNLT1, CKAP4, MX2, RIGI, HIRA, PERP, MSMO1, ENHO, IFITM3, DDX60L, PPM1K, KIAA1217, BATF2, PSMB9, MNDA, IFITM1, PGAM1, AANAT, IRF7, CYREN, ISG15, APOL1, CXCL11, NTNG2, SP110, OAS1, GPD2, TNFSF4, TNFRSF9, TUBAL3, STAT1, PI4K2B, IFI44L, CHRNG, PARP14, CD70, IFITM2, IFIT5, CASP10, FAS, NEURL3, MRPL40, C1QTNF1, IFI27, FXYD6, APOL6, CFAP46, SLC6A12, KCNN1, PSME2, LY6E, RABAC1, TRANK1, ACSL1, SPTLC2, ANO5, RSAD2, ZNF618, NT5C3A, TRIM25, KCTD14, CRLF2, CDK18, PRXL2A, TYMP, ENTHD1, PHF11, OR52K2, NREP, ETV7, MX1, KLRG1, TTC39A, ZNFX1, SCO2, FADS2, PLA1A, MUSTN1, BRIP1, LAG3, PRRX1, TRAFD1, GCH1, SLC38A5, ACKR3, MOV10, TLR5, ANXA10, SAMD9, MYH7, IFIT3, LDLR, GPR180, SECTM1, MASTL, RHEBL1, TAP1, CACNA2D1, MYEOV, NAPA, SMTNL1, SLC8A3, CETP, SQLE, DHX58, HERC5, MICB, EBI3, EPB41L5, CMTR1, ADAR, RTP4, ENPP4, TMEM139, USP18, MT2A, FDPS, CCL2, TUSC3, APOBEC3H, PLSCR1, ATP10A, PDGFRL, SAMD9L, IL17RD, DSG2, AGRN, APOL2, H2AC18, IL15RA, EPHB2, NAMPT, JCAD, IFIT2, PTPRK, IGFBP4, TAP2, AMOTL2, CHRNA5, TDRD7, HAPLN3, CYP2E1, CSAG2, POU3F1, CCL19, CCDC181, ACAT2, ANXA8L1, ISG20, SP100, UNC93B1, RABGAP1L, ATF3, CFB, IL23A, STARD4, EIF2AK2, GMPR, MDK, TUFT1, ADCY10, XRN1, MVD, TMEM140, CNP, PGAP1, CNN3, EPHA7, APOBEC3A, ENTREP1, TRIM21, SRGAP2B, APOBEC3G, PLEKHN1, ERG28, PNPT1, IFI6, APOBEC3F, DDX60, TMEM97, NR4A3, IL27, CCL8, TMEM268, GUCY1A2, DHCR7, PARP9, BST2, AIM2, SERPING1, DPYS, TRIM22, CSAG3, SPHK1, KRT7, PLSCR2, STAT2, NLRC5, LGALS3BP, SRGAP2C, IFI35, DNAAF8, CAPG, FXYD2, SHFL, ACVRL1, NEXN, SRGN, HES4, NCAPH2, TNFSF13B, LDLRAD1, NBL1, SNAP25, OAS3, CFAP91, MGAT3, CHMP5, BCL2A1, WARS1, TMPRSS3, FRMD3, IDI1, TRIM6, DTX3L, IFI44, HMGCS1, PPA1, CBR1, GRIK4, HERC6, PARP12, MYD88, SHROOM1, SPATS2L, HSH2D, EPSTI1, OAS2
Column: ppat.1012555.s011.xlsx-Shared_DEG-Shared_DEG_between_MDDC_C91-PL_and_MDDC_Jurkat_LPS

Genes (82): FGF1, OR52B6, NKX6-1, ATP8A2, CLDN18, COL6A1, PPP2R2C, COL4A1, TLR3, SORCS2, IFI16, MNX1, RTL9, TBX18, PDX1, PATL1, FRMPD2, SSB, TRIM5, EPHA2, NTRK3, TOGARAM2, HBE1, ABCA12, PLA2G2F, RASSF10, KIF26A, TENM2, GRIN2A, TCF15, STRA6, IL13, COL4A2, PI15, HAS1, STK32A, DGKI, GATA4, BPIFB4, TSPAN8, TBX20, ANKRD65, JUP, C6orf58, CAV1, TRIM34, MSRB3, HOXB9, KCNQ2, ST8SIA3, EXOC3L1, TENT5A, FADS1, SLC27A6, ELOVL3, POPDC3, LRRC26, MARK1, NALF2, TENM3, FBXL7, EEF1A2, TMEM255A, DAB2IP, NAGK, TOX3, CBX7, DUX4, MYOF, SH3RF2, SHISA5, DRAP1, HOXB7, SLCO1B3, ERVV-1, ZNF541, MAP1B, TUBB3, PIWIL1, PAX2, MRPL17, DAB1
Column: ppat.1012555.s011.xlsx-Unique_DEG-DEG_unique_to_MDDC_C91-PL

Genes (370): LRG1, G6PC1, TNFAIP6, BMAL1, CD274, GBP2, MTHFD2L, SLC16A1, AHNAK2, RIGI, SQLE, TENT5A, NPAS2, MX2, CCL4, RAB27A, CD74, COXFA4L3, EXT1, IFNLR1, ISG15, IFI35, PFKFB3, FKBP5, ULK4, TAP1, TAGAP, SAMHD1, CMTR1, IFIT1, CLEC4E, PHF11, BTN3A3, TMEM268, RTP4, IFIT3, AKT3, ZBTB21, GK, APOL3, MYD88, GCA, YBX3, CYTH1, PNRC1, CD9, GZMB, IFI27, RASGEF1B, NFIL3, IRF2, MT1X, PADI2, RASSF4, CFB, GJA4, CGAS, CTCFL, APOL1, MAB21L2, S100A8, AMPH, PI4K2B, IFIT5, TMEM51, ZNF385B, IFI44, LGALS3, CXCL9, IMPA2, GBP5, RNF114, GTPBP1, CD80, TENT5C, TDRD7, ANKFY1, CCL2, NDC80, ADAMDEC1, TXNIP, ELF1, RBCK1, CES1, RNF24, GCH1, MAP3K14, SSBP3, DEPP1, IFI16, FNDC3B, MICB, PLEKHA4, PTMA, OASL, HPSE, FCGR1A, SUN2, HELZ2, PXK, NUP50, MS4A4A, WHAMM, GBP3, DCP1A, GPATCH11, APOL6, HLA-C, RNF19B, TLR3, SLC1A1, APOL2, ERLIN1, ARG2, BCL3, TLK2, BLZF1, TRIM5, HESX1, MARCKS, MAX, CREB3L3, TRIM14, IFI6, OGFR, IFITM1, NOS2, ARHGEF3, LPCAT1, SAMD4A, EPSTI1, ETV7, RGS1, XAF1, GTPBP2, ABLIM3, CHMP5, CXCL10, PLSCR1, FBXO6, STAT1, RBM25, FZD5, RETREG1, VAMP5, EPAS1, GEM, DEFB1, IL1R1, RNASE4, CD69, TRIM38, SMAD3, MAP3K5, STAT3, MSR1, PLIN2, DDX3X, OAS3, SPATS2L, CDK18, HES4, CX3CL1, ADAR, GLRX, GBA1, TMEM255A, IRF1, IFITM3, HK2, TRIM21, GBP1, PSMB9, ACSL1, MKX, COMMD3, BAG1, USP18, RSAD2, TRAFD1, NAMPT, RTCB, NRN1, RNF213, UNC93B1, SLC25A28, CDKN1A, ANGPTL1, VMP1, WARS1, HERC6, KIAA0040, IL17RB, CCL8, PDGFRL, IFIT2, ANKRD22, NEURL3, B4GALT5, JADE2, SERPINE1, ADM, TNFSF10, STAP1, MT1M, C1S, CCR1, UBE2L6, CD38, CLEC4D, IL6ST, OAS1, LY6E, SLC15A3, SNN, TYMP, PRAME, N4BP1, PMAIP1, JAK2, TIMP1, GPX2, NAPA, DYNLT1, THBD, GBP4, MCUB, ZC3HAV1, MCL1, TCF7L2, TBX3, FLT1, MT1H, TRIM25, CCL19, CCDC92, TAP2, SLC25A30, FUT4, SOCS1, BCL2L14, IRF7, DTX3L, NCF1, CYP1B1, DHX58, ABTB2, NOD2, CXCL11, LAMP3, CD163, ODC1, HSH2D, OAS2, IL15, SCO2, PML, MCOLN2, CPT1A, EIF3L, STAT2, ENPP1, LIPA, MVB12B, PDK1, CDK17, SIRPA, LGALS9, GALNT2, FAM241A, IFITM2, SOCS2, NCOA3, BLVRA, PIM3, LGMN, CEBPD, IL15RA, PLAAT4, FFAR2, IFI44L, HLA-E, MAFB, UPP2, JUNB, MT1G, SECTM1, B2M, GAK, FNDC4, ZBP1, HLA-G, DDIT4, ETV6, BUB1, PUS1, MX1, EHD4, P2RY6, TNFSF13B, IDO1, CSRNP1, PMM2, ATP10D, IFI30, IFIH1, SP110, SAA1, PPM1K, ATF3, DUSP5, MYOF, TLR7, HEG1, PSMB8, TREX1, SPTLC2, IL1RN, DDX60, LEPR, MAFF, ISG20, CASP7, SERPING1, APOBEC3A, PRKD2, NT5C3A, C4orf33, TNFAIP3, STARD5, CCNA1, STEAP4, NMI, PNPT1, CCL5, BST2, TRIM34, RPL22, BATF2, TNFRSF10A, CRY1, LAP3, SCARB2, LMO2, AQP9, VEGFC, GLIPR2, TMEM140, RIPK2, IRF9, AIM2, SLFN5, MASTL, IFNGR1, ALDH1A1, ST3GAL4, PARP12, GMPR, CLEC2B, CCND3, SPSB1, PABPC4, ANXA2R, MT1F, OPTN, IGFBP2, HLA-F, SERPINB9, ALYREF, TFEC
Column: ppat.1012555.s011.xlsx-ISG-ISG

Genes (20): EBP, LSS, DHCR7, TM7SF2, SQLE, HSD17B7, CYP27B1, LIPA, CYP51A1, SC5D, LBR, CEL, DHCR24, MSMO1, CYP2R1, SOAT1, CYP24A1, FDFT1, SOAT2, NSDHL
Column: ppat.1012555.s013.xlsx-Lipid_biosynthesis_and_metaboli-Steroid_Biosynthesis; ppat.1012555.s015.xlsx-Lipid_biosynthesis_and_metaboli-Steroid_Biosynthesis

Genes (23): ZMPSTE24, ACAT2, HMGCS2, PDSS1, PDSS2, FDPS, IDI1, PCYOX1, HMGCS1, MVD, NUS1, FNTA, PMVK, HMGCR, RCE1, DHDDS, ACAT1, IDI2, ICMT, MVK, FNTB, CHURC1-FNTB, GGPS1
Column: ppat.1012555.s013.xlsx-Lipid_biosynthesis_and_metaboli-Terpenoid_backbone_biosynthesis; ppat.1012555.s015.xlsx-Lipid_biosynthesis_and_metaboli-Terpenoid_backbone_biosynthesis

Genes (27): HACD1, ELOVL4, HSD17B4, HACD3, ACOT7, ELOVL1, ELOVL5, HSD17B12, ACAA1, HACD4, ACOX1, SCD5, SCD, TECR, ELOVL2, ACOT1, ELOVL3, HACD2, ACOT4, SCP2, FADS1, ACOX3, ELOVL7, ACOT2, FADS2, BAAT, ELOVL6
Column: ppat.1012555.s013.xlsx-Lipid_biosynthesis_and_metaboli-Biosynthesis_of_unsaturated_fatty_acids

Genes (57): HSD17B12, ACADL, ACSF3, HSD17B4, CPT1C, FADS1, EHHADH, ACOX1, ECHS1, ACSL6, HADH, ACADM, MECR, ACSL1, HACD3, TECR, HSD17B8, ELOVL5, ACAA1, CPT1A, ACADVL, ACSL5, PPT1, ELOVL3, ACACA, SCD, CBR4, ACAT2, PPT2, HACD1, SCD5, ACAA2, HADHA, ACSBG1, ACSL3, ELOVL1, HTD2, OXSM, CPT1B, ACSL4, ELOVL2, CPT2, HADHB, ELOVL6, FASN, FADS2, HACD4, ACSBG2, HACD2, ACOX3, MCAT, ACADSB, SCP2, ACADS, ELOVL7, ACAT1, ELOVL4
Column: ppat.1012555.s013.xlsx-Lipid_biosynthesis_and_metaboli-Fatty_acid_metabolism

Genes (75): HMGCS1, ILK, PCK2, ACSL6, SCD, SLC27A1, APOA2, PPARG, SLC27A5, ACADL, ACOX3, APOA5, ANGPTL4, SLC27A4, PDPK1, APOA1, ACOX2, ACOX1, FADS2, UCP1, FABP7, SLC27A2, SCP2, AQP7B, CYP27A1, ADIPOQ, ACSBG1, SLC27A6, CPT1C, PCK1, ACAA1, GK2, UBC, FABP5, SORBS1, ACADM, FABP2, PPARD, SCD5, ACSL3, ME1, FABP1, CPT1B, NR1H3, CD36, FABP6, CPT1A, ACSL4, ACSBG2, MMP1, HMGCS2, ME3, RXRB, RXRA, LPL, PLIN5, PLIN2, PPARA, EHHADH, CPT2, PLTP, DBI, ACSL5, CYP8B1, OLR1, PLIN4, APOC3, FABP3, RXRG, AQP7, ACSL1, GK, FABP4, PLIN1, CYP7A1
Column: ppat.1012555.s013.xlsx-Lipid_biosynthesis_and_metaboli-PPAR_signaling_pathway

Paper: PMC11426526 (part 1 of 9)
